Paper: PMC9428850
Gene lists read by software from the paper's tables and supplementary files (Rummagene). Names were converted to human gene symbols, whatever the organism studied; row order is not kept.

Column: mmc1.docx-0-Gene1
Caption: Multimedia component 1
Genes (7): CAT NQO1 GPX1 GAPDH TJP1 SOD1 HMOX1
